Paper: PMC5376761 (part 1 of 4)
Source: Rummagene, which extracts columns of genes from supplementary tables. Genes are given as human symbols even where the study used another organism, and not in the table's order.

Column: EMMM-9-462-s005.xlsx-Dataset_EV3-Dataset_EV3_Mucinous_Lung_Tumor_Signature_genes
Caption: mouse mucinous lung tumors (Mouse IMA; Maeda et al, 2012; Snyder et al, 2013; **Dataset EV3**)  Dataset EV3  Click here for additional data file
Genes (141): TNFRSF11B, IER3, FUT2, TMEM45B, PAK1, ENTPD8, ERN2, B3GNT3, CREB3L1, TNFSF18, CP, GPR39, NQO1, CANT1, MAPK13, LAD1, MMP7, HNF4A, SEMA4B, AGR2, MMP12, GOLPH3L, LYPD6, UAP1, CAPN8, RHPN2, SLC28A3, SPDEF, SLC67A1, ADAM8, SLC44A4, GAL3ST1, FBLIM1, EHF, SLC2A1, SRD5A1, JPT1, SLC7A11, ATP8B1, FERMT1, CBLC, IKBKE, DNAJC22, ADAMDEC1, TOX3, SLC39A4, TESC, F2RL1, CAPN5, EGLN3, HSD17B7, CEACAM1, GALNT7, PPIF, SACK1E, PMM2, ANO7, CLDN2, LRRC8B, BACE2, EPS8, TFF1, HNF4G, EPCAM, SORD, OCIAD2, ESRP1, KRT8, LYPD6B, SPATS2, GSTA1, PLS1, RHBDL2, GPRC5C, FHL2, TMED3, FA2H, KRT19, GCNT3, SPP1, KRT18, KCNN4, BDH1, TMEM117, GLB1L2, SLC67A2, ADAM28, DSP, GALE, SLC12A8, CREB3L4, TOR3A, LENG9, ST14, GMDS, IRF6, STYK1, AACS, UGDH, LRG1, TMT1B, MUC5B, MUC5AC, UNC5CL, FOXA3, SLC39A11, PAX9, FOXA1, ACOT11, PLEKHA6, ATP10B, SERINC2, S100B, LCN2, VTCN1, FUT8, TTC39A, ELF3, TMPRSS4, TNS4, SIDT1, PLEK2, RALGPS2, IL36R, TSPAN6, PFKP, PDZK1IP1, OVOL2, SMPDL3B, GOLM1, TM4SF4, ZDHHC13, TMEM54, CDC25A, ANKRD22, GRTP1, BCAS1, ARHGEF16, IYD, CLCN2, CDC50B

Column: EMMM-9-462-s005.xlsx-Dataset_EV3-Unnamed_4
Caption: mouse mucinous lung tumors (Mouse IMA; Maeda et al, 2012; Snyder et al, 2013; **Dataset EV3**)  Dataset EV3  Click here for additional data file
Genes (209): ANXA10, MGAT4A, RSPH4A, CLU, FERMT1, LGI4, SLC38A4, AREG, SYTL5, KRT19, TC2N, EGLN3, CIMIP2B, MGST2, RASSF9, FOXQ1, KRT20, SAXO2, GCOM1, GDPD2, ALDH3A1, MBOAT1, GSTA4, ADAM28, IL13RA1, PIGR, LTF, CLMN, DNAH12, MSLN, SYT5, CDHR4, VTCN1, SFRP1, LAD1, SPATA18, RAPGEF4, BCAS1, LY6D, LCN2, TMC5, CWH43, SERPINA9, PLEK2, CFI, KRT18, CDHR1, RDH10, LBP, BMP6, PLA2G1B, ACOXL, PAX9, SLC28A3, FBXL13, TMEM212, HNF4A, BMPR1B, PPIL6, MPZL2, VSIG1, NME5, CP, ITGBL1, AGR3, GABRE, GABRP, LGALS4, ORM2, SOX2, IGF1, MANEA, PRG4, RBP4, DRC3, ECT2L, WDR72, SMPD2, TNIP3, ESRP1, SPATS2, CAPSL, EPCAM, KCNE3, WDR49, LRRC17, FUT2, MUC5AC, AK7, AGR2, FAM3D, KCNRG, ALOX15, PRM1, IBSP, LRATD1, CCKAR, ITGA7, ADAM8, TSPAN1, CELSR1, RGS22, CCDC39, PON1, SERPINE1, SPAG6, RALYL, CREB3L1, HES6, DYNLRB2, EDIL3, TNS4, VILL, COL15A1, GPRC5C, SLC44A4, PRSS35, SNTN, ITIH4, SLC16A12, SRD5A1, MAPK13, ANXA8, GP2, MEIG1, PRRG4, LIPH, ACP3, NEK5, CD177, ENPP1, SCARA3, PGLYRP1, ST8SIA6, TIMP1, SCGB3A1, FXYD3, LRRIQ1, SORBS2, ME1, ASPA, SLC38A11, PTGES, CLXN, NTRK2, BASP1, REG3G, ITGB4, EREG, CD14, DRC9, TMEM232, FFAR4, CLIP4, FAM81B, TRPV6, IFITM1, PTGR1, ZNF750, CLDN2, ELF3, RNF128, ORM1, CFAP44, MLPH, ADAMDEC1, GALNT3, CTSK, NKG7, TTC14, RGS5, BPIFA1, TANC2, GOLM1, DMBT1, CD24, SERPINB5, NAALADL2, CXCL17, B3GALT2, PLCH1, SLC60A1, DNAH5, AQP4, CHAD, TFF2, LRG1, CLIC6, ATP10B, MUCL3, GSTO1, MALL, ITIH2, CHL1, IQGAP2, SLC10A5, PTPRZ1, FETUB, MUC5B, CORO2A, LRRC26, EDNRB, MUC4, EHF, PROM1, LOX, ATP6V1B1, ONECUT2, SPEF2

Column: EMMM-9-462-s005.xlsx-Dataset_EV3-Unnamed_5
Caption: mouse mucinous lung tumors (Mouse IMA; Maeda et al, 2012; Snyder et al, 2013; **Dataset EV3**)  Dataset EV3  Click here for additional data file
Genes (1089): JCHAIN, DLGAP1, OMP, NPY, DPT, CREB3L4, EDN1, EHHADH, METRNL, IDO1, RIPPLY3, MYO5A, TMPRSS2, LRRC32, ANXA10, MSR1, ADAM8, CORO2A, LPAR1, PLCB1, WNT11, CLEC1A, VOPP1, TMEM45A, DNAH5, GALE, NFKBIZ, LGALS1, IL33R, ME2, SORD, LENG9, FZD5, ADAMTSL2, LAMC3, SCGB3A2, GALNT7, ANKDD1B, EFHC1, LRAT, HMGCL, LBH, CTSL, ENTPD8, HTRA4, NCS1, LRRC26, LOXL1, KHDRBS3, ENPP3, TTR, PAMR1, EGFR, SPIRE2, MAP3K6, USP18, TNIK, GPR39, VSIG1, PRG2, TMPRSS4, ZBTB8A, SQLE, AGFG2, PDZK1IP1, ANGPTL4, TMEM71, ECM1, TTC22, SH3KBP1, ADD3, CALML4, IFNGR1, GSN, IFNLR1, CYP7B1, SLC35D2, MUC13, IGF1, IL36A, TOX, SCGB3A1, IRF4, TOR3A, CPD, PDE8A, KRT20, GOLPH3L, XKR9, PLEKHA6, SVEP1, CDON, GALNT4, NTRK2, DUOXA2, SDHB, CXCR2, ADH7, LGALS4, DUSP14, SLC44A4, SHF, ARHGEF3, ACP5, PLEK2, UGDH, CYBRD1, ALOX15, TMEM106A, VPS37B, RHOC, PLA2G2D, SCAMP2, UTP3, ENOX2, NR1H4, OCIAD2, CDC42EP5, PSCA, PADI2, CLCN2, ACSM3, IGSF10, CACNA1D, HSD17B6, KRT19, CCDC116, CCL24, CYP4B1, TFEC, PLXNC1, TTLL6, CD163, ITGAM, ABHD6, ITPRIP, CACNA2D1, TREM1, LGALS2, KSR1, DUOX2, ERN2, EPS8L3, CMTM7, GAL3ST1, BTLA, STYK1, CCL11, PTK2B, SAMD12, METTL9, CLDN2, RND3, GGH, CD80, CCL28, SLC12A8, SLC10A2, TNFRSF8, ACSL1, MVP, MANSC1, CSRP2, CD300LD, RARRES2, NT5C1A, CERS3, CLEC4D, SAA1, SOX21, FABP4, GSTO1, ABCC1, SACK1F, PLSCR4, PCSK5, PLLP, PLSCR2, SYT8, CLDN23, ITGAE, MUC5B, XK, ALDH3A1, TACSTD2, OASL, NEO1, MYO6, ABLIM1, PATE4, LDHD, TIMP1, PAQR5, UNC5CL, TENT5C, SLC7A8, SERPING1, LIMS2, ANGPT1, FBLIM1, ARFGAP3, SLC17A9, DNAH12, SHC2, FAM3B, STK25, B3GNT3, LHFPL2, S100A8, TAGLN, IFITM1, IER3, FHL1, LGALS9, CP, KLF4, PLCH1, CXCL17, NT5C3A, ADAMTS15, TMTC2, CD79A, COL3A1, DUSP10, UPP1, LTB, ISM1, LGR4, CCND2, LYSMD2, PTPRN2, PANX1, HK3, FAM3D, GDA, IVL, IFIT3, LTBP1, IL1B, CPEB1, SH3BGRL2, CPVL, CHAD, MCTP2, TPCN1, CCL3, APOC2, BLVRB, HSH2D, SCN7A, ITGB2, CKB, FHL2, FUT4, CRIM1, TTYH2, PTGER4, THBD, EFEMP1, FLNB, BDH1, ABCG1, SACK1B, CDC25A, RTN4IP1, PHEX, MOGAT2, DSC2, PLCE1, FBP2, CLCA1, FKBP5, ITGB4, HS3ST1, GKN2, MAL, ADGRG2, RALGPS2, MMP12, SORBS2, TM4SF4, MGST2, PI15, ENPP2, ABCC8, SSR4, NR1I4, TSKU, FMO5, GPNMB, PGRMC1, FBLN1, AMBP, SDHD, ATP8B1, MSMO1, HSD17B2, PPP2R5B, RPS6KA1, CCL17, CYP2S1, ADCY2, TNC, ATP10B, NLRC4, RASSF6, FAM107A, REP15, ITGA8, CBLC, CXCL14, MYO1D, CFTR, ACOT11, CD84, CHL1, EPHB2, NSG1, PLA2G4A, DHCR24, GSS, DSP, PPARGC1B, HR, AQP3, KRT4, GRK6, P2RY1, NOSTRIN, F13A1, SPATA18, RNF128, MGAT4A, CXCL5, CDA, AGR2, SLC36A2, ADAM28, ANKRD33B, CDHR5, RAP1GAP2, GMDS, SLC7A9, PSTPIP2, PSTPIP1, GCNT3, SYK, CAPSL, PTPRH, TNIP1, PTPRE, RNASEL, MEP1B, FXYD1, MERTK, SSU72, ETHE1, KCNK10, FAM171A1, CASP7, ADAP1, GCH1, TMEM45B, SCAMP5, TLR8, MAMLD1, HGFAC, MALL, GLIPR2, LETM1, OAF, TPD52L1, TM4SF5, ATP8A2, SRGAP1, THOP1, SOX17, SH3YL1, EFHD2, GPD2, S100A9, C4B, HYAL1, CTSK, LYPD6B, LGALS12, SH2D7, CCR2, IPPK, IRF6, STX12, SMPD3, LILRB4, MCC, TNS4, GPD1L, VSTM2B, EBP, ELOVL6, ATF3, BMP5, SLC5A9, EPHX2, YTHDC2, TOX3, LMO4, CAPN13, ZDHHC13, HMCN1, GLUL, KIF21B, MYO1A, MYH11, FGD3, PTAFR, MTMR10, APOBEC1, RCN3, TIRAP, SLC44A1, GP2, VILL, COX5B, CFH, PLAT, MFHAS1, PLK3, GLDC, SLC16A9, SRGN, DNAJC22, ONECUT3, ALDH1A1, HPGD, ENPP1, BTN3A3, ITLN1, GK5, CRIP1, KLHL41, RFLNB, MAMDC2, JAKMIP1, SLC39A4, COL1A2, DEGS2, IGH, SOX2, KRT8, TBC1D9, PALLD, HPCAL4, ARAP2, DENND4A, CIB1, ONECUT2, LY96, SLC60A1, TNFSF18, FERMT1, LRRC20, TNF, MPZL3, SPIRE1, ST14, UGT2A3, DNASE1L1, BOK, CADM2, SLC35F2, PORCN, TSPAN15, DMBT1, CH25H, ACTG2, BCAR3, P2RX4, BACE2, IL6, ANKRD22, HVCN1, VSIG2, SLC15A3, CDH17, IL36R, PRKAA2, PGLYRP1, BPIFA1, SCUBE2, SLC22A1, HIVEP3, DKK3, TMEM220, PDCD4, GALNT10, MBOAT1, EML1, NR1I2, SDCBP2, TLR3, TNFAIP3, TMEM178A, GLIPR1, BMPER, MICAL3, ADGRE1, GIPC2, GPM6A, TSPAN3, ADRA2A, LRRC8B, PDGFC, PLPP1, PIM1, CSF3R, EEPD1, SERPINB8, TNIP3, NADK, CHPT1, SH3GL2, RET, ICOSLG, CEACAM1, TM6SF2, TMT1B, CPXM1, NBL1, BCAS1, ACTC1, B4GALT5, GALNT3, MMP19, CAPN8, LRIG3, MSLN, NEURL3, RHBDL2, SLCO4A1, DCN, SLC67A2, CNKSR2, CNNM4, PLA2G12B, DPEP1, HAL, CD300LB, GLP1R, RAB11FIP4, TMEM125, SLC5A1, ANO7, NOXA1, CLEC4E, ASB13, TMEM26, TNNI2, LGALS3BP, NOX4, C1QB, MRPL20, SLC9A4, PDE9A, SIDT1, IL18, ELF3, CD52, PTPRD, HMGCS2, MFN2, MICU1, PLS1, SRD5A1, ZDHHC2, SLC67A1, B4GALT6, LTF, HNF4A, CPT1B, S100A4, B4GALNT3, EEF2K, IGF2, LRRC66, STEAP3, CHN2, S100A6, GSTA4, SHISA2, SUOX, PALMD, PSAPL1, PMAIP1, PHYH, HNF4G, EPSTI1, GYPC, SLC45A3, OLFM4, NCF4, BLNK, ALAS2, S100B, IL7R, HGF, RPP25, WNT4, KCNU1, RBP2, STC2, SYTL2, MCOLN2, TCF21, SHH, LPCAT2, SRSF10, BATF2, GAL3ST2, ZDHHC15, MMP15, SOAT2, DUOX1, KCNQ1, SULF1, CCRL2, FMNL2, CISD1, CLCA2, IL36G, F10, CCR1, STXBP5L, ARHGAP27, NFE2L3, NPL, RASA2, ANKRD50, TSPAN1, PLAUR, PTPRR, PLEKHG3, OAS2, SELPLG, NIPSNAP3A, KCNJ11, CANT1, TRIM6, SLC25A19, STIM2, SLC27A6, POC1B, PLAC8, RSAD1, FCGBP, LPL, GJB1, GALNT5, TENT5A, KCNK5, BDKRB1, IRF7, GALNT6, SPDEF, GSTA1, GBGT1, RBP1, SEMA7A, KRT5, LPAR5, MUCL3, FOXQ1, IKZF2, XPNPEP2, SPON1, COLEC12, MMP28, MMP2, HSD11B1, SPP1, ZC3H12A, MCTP1, RHPN2, SERPINB5, CES2, VWA5A, C8B, SMPDL3B, AMOT, PCOLCE2, SAMD8, HEPACAM2, FRK, VIL1, SEC16B, LAD1, KLRG1, SLC9A3, PGM1, TFF2, CMBL, PLTP, CAPG, SYT16, PTPRT, P2RY2, NLRP10, CXCL12, CDK6, BMP2, ARHGAP32, GRTP1, ABCD2, CES1, EPS8, PGAP1, DGAT2, CDK11B, SYTL4, TDRD7, PTTG1IP, IRAG2, RAB3D, GPX3, SERINC2, PEAR1, OVOL2, SNTN, GKN1, GDPD3, MYO15B, SULT1A1, CDK18, TPM2, RHOF, RGS1, WFDC1, FAM20B, PDGFRA, SCN3B, MGST3, SLITRK6, CXADR, SLC2A1, ZBTB7C, TMTC1, PCDH7, IL1A, TTC39A, RNF217, CTLA4, PTGR1, GLB1L2, KCNG3, DOCK11, SLC43A3, TMEM54, EPHX4, PLSCR1, UPK1B, CAV1, OXR1, CMPK1, SPATS2L, SLC6A9, SIPA1L1, ADCY8, MMP7, TBX2, KCNE3, RGS2, CDKN2B, LRRC31, OLR1, ABHD3, HSD17B7, GLA, C1S, FUT9, TRIM24, DHRS9, PZP, PPARG, GALM, REG3G, IL1RN, GATA5, PNLIPRP2, C3AR1, PDX1, TESC, BTC, PRAP1, TMEM236, NQO1, RAC2, CYP27A1, RGS17, CFB, LYPD6, TMEM100, ARHGEF16, TMC5, VTCN1, PLA2G4C, SULF2, CYP51A1, TENT5B, IGSF6, ODF2L, DSG2, GALNT12, ATP2C2, CLDN5, PAX9, CXCL13, NPY1R, CCL8, SLC16A10, ACER2, SPRR1A, PLEKHA7, PRKCA, SULT1C2, ACOD1, AACS, UNC5B, LRATD1, ARG1, STRIP2, MLLT3, FSTL4, PDK4, IPMK, IL1R2, IHH, KLK1, CDO1, SMOC1, SGMS2, SACK1E, AIM2, ABCC3, CTSE, INMT, MIA3, CES4A, FA2H, PAPSS2, GSTA2, PAK1, HEBP2, STXBP6, P2RX7, SEMA3E, CD300LF, GSTA3, F2RL1, MXD1, SOD3, SOCS3, MYL9, CAPN5, IL22RA1, ATP6V0D2, TFF3, WDR72, SELL, MFGE8, POU2AF1, CHSY3, LRRC25, PMM2, DDX3Y, PLA2G7, SLC66A3, F5, SPINK4, DLL1, MST1R, SLC38A1, TMEM117, TMED3, CSF2RB, CFP, TMEM51, CD274, TENM1, SLC6A2, UAP1, ADAMDEC1, FMN1, TSPAN6, ITIH5, PODN, FUT2, IGDCC4, CCL2, KIF5C, POF1B, NTN4, IQGAP2, FGL2, TFF1, HCK, GPA33, LCORL, CLEC12A, LILRB3, SLC41A2, FCGR2B, PIK3C2G, PKLR, SLC37A2, COL5A2, FUT8, NTN1, QSOX1, STEAP4, PMM1, TREM2, ARL14, SEMA4B, FXYD3, NT5E, OTOP3, RDH10, SLC28A2, OLFML1, BAG1, SC5D, TSPAN13, STOM, L1CAM, ANXA13, SPRR2B, EFNA5, ALOX5AP, PFKP, ALOX5, CD300A, FOXA1, AMMECR1, MCU, DDX60, TNFRSF9, LIMA1, CSF1, ATP1A3, PPIF, HHIP, FOXA3, CLEC5A, CDC50B, MGAT3, PRR13, GBP2, SCN8A, VNN1, GSDMD, C2, LPCAT4, MRC1, RRAS2, ASPA, LIPN, BCHE, SFRP1, SH2D6, NIPAL2, PERP, ENDOD1, LOXL4, MARCO, LAMA2, ASPN, ZFAND2A, STEAP1, SNCG, ANKS4B, LY6D, GDF10, MEIS2, MGLL, VAV1, FMO1, IRX2, ITGA4, A4GALT, TMC7, SEMA3F, AQP4, OGN, PCDH1, SH3BGRL3, LAX1, SLC25A35, PIGR, BCO2, JPT1, TRPM5, PPP1R3D, SLC10A6, SPIB, TM4SF1, F3, COX5A, LTBP2, GOT1, SLC9A2, ITPRID2, MMRN1, IKBKE, MUC5AC, LPXN, ANGPTL7, SLC7A11, SLC35A3, CRYBG3, GBP1, AGMO, TJP3, F7, CIDEA, CDHR2, GSR, CD53, SLC35A1, CXCL2, PROM1, SEMA3B, EGLN3, IGK, ADM, AVIL, KCNK6, IYD, EFCAB5, CALCRL, RAB27B, RGS13, SCIN, ZFPM1, ITGB8, PADI1, MID2, KCNN4, TMPRSS3, GPR55, TNFRSF11B, SLC28A3, RFTN1, CLRN3, GABRP, NCCRP1, MUC6, MLPH, GNA14, SPRR2A, FGF7, TBC1D1, SCARA3, SLC39A11, TMEM63A, ARRB2, TNFSF4, CD68, MBOAT2, COX17, C4A, LDLR, RUNDC1, FAM110C, CGREF1, ANXA8, HCAR2, SULT1B1, PLA2G10, TCF23, MFAP5, ANK1, NBEAL2, HEPH, PTPN22, ITPK1, ASAP2, CD5L, STEAP2, ATG4D, ADORA2A

Column: EMMM-9-462-s005.xlsx-Dataset_EV3-Unnamed_7
Caption: mouse mucinous lung tumors (Mouse IMA; Maeda et al, 2012; Snyder et al, 2013; **Dataset EV3**)  Dataset EV3  Click here for additional data file
Genes (11): GOLM1, LCN2, EPCAM, GPRC5C, LRG1, CREB3L1, ESRP1, MAPK13, KRT18, SPATS2, EHF

Column: EMMM-9-462-s005.xlsx-Dataset_EV3-Unnamed_8
Caption: mouse mucinous lung tumors (Mouse IMA; Maeda et al, 2012; Snyder et al, 2013; **Dataset EV3**)  Dataset EV3  Click here for additional data file
Genes (106): HNF4G, S100B, SLC2A1, FBLIM1, ST14, CAPN5, FHL2, IKBKE, CLCN2, SLC67A1, UAP1, BDH1, EPS8, SLC67A2, TESC, IRF6, GLB1L2, PAK1, AACS, UGDH, SLC39A4, SLC7A11, ARHGEF16, FOXA3, ANKRD22, OCIAD2, PLEKHA6, OVOL2, IYD, HSD17B7, TMEM117, MMP7, TOX3, FOXA1, KRT8, TMT1B, GRTP1, RHPN2, GALE, GALNT7, SLC12A8, DSP, ACOT11, IER3, TSPAN6, GAL3ST1, LYPD6B, CEACAM1, TNFRSF11B, PDZK1IP1, LENG9, PFKP, FUT8, TM4SF4, NQO1, SMPDL3B, GCNT3, F2RL1, CDC25A, TMPRSS4, PPIF, PLS1, KCNN4, SLC39A11, GOLPH3L, TFF1, SPDEF, GSTA1, TNFSF18, CDC50B, TMED3, PMM2, ERN2, MMP12, SIDT1, LRRC8B, RALGPS2, TOR3A, UNC5CL, ZDHHC13, TMEM54, CAPN8, BACE2, ANO7, GMDS, CBLC, FA2H, TMEM45B, CREB3L4, RHBDL2, TTC39A, IL36R, CANT1, SERINC2, ATP8B1, SPP1, SACK1E, STYK1, DNAJC22, SEMA4B, LYPD6, GPR39, B3GNT3, JPT1, SORD, ENTPD8

Column: EMMM-9-462-s005.xlsx-Dataset_EV3-Unnamed_9
Caption: mouse mucinous lung tumors (Mouse IMA; Maeda et al, 2012; Snyder et al, 2013; **Dataset EV3**)  Dataset EV3  Click here for additional data file
Genes (24): ELF3, FERMT1, SRD5A1, CP, SLC28A3, MUC5B, PAX9, FUT2, ADAMDEC1, SLC44A4, EGLN3, MUC5AC, ATP10B, LAD1, PLEK2, VTCN1, CLDN2, HNF4A, ADAM8, AGR2, TNS4, BCAS1, KRT19, ADAM28

Column: EMMM-9-462-s009.xlsx-Dataset_EV7-Dataset_EV7_Differentially_expressed_genes_in_FOXA3_and_SPDEF_RNA-seq
Caption: induced by SPDEF and FOXA3 in common in A549 cells (Fig 6D, red and **Dataset EV7**)  Dataset EV7  Click here for additional data file
Genes (540): EPHB6, SUSD2, FAM117A, SPRY4, PLEKHA6, RGL1, CCN2, CCNA1, DAB2, GRB14, SLC6A12, ALDH1A3, ADGRF5, CACNA1E, SEMA6D, C1QTNF1, GKN2, SBK1, ADGRV1, PTGS2, TLE1, CTSB, CRACR2A, MFAP5, SFRP1, CCND3, AQP3, PLXNC1, SOX9, SH3BGRL2, KCNE4, ARID5B, SMOC1, FBN2, ATF3, DDIT4L, ATP1B1, COL5A1, CPVL, NOS1, TBC1D30, NIBAN1, RARRES1, HNF1A, LMCD1, CPLX2, VANGL2, PPP2R2B, ANXA10, LXN, TBC1D2, ISG20, KRT81, NRK, CSGALNACT1, APOH, KCNMB4, PRR16, CBR3, HOXB3, DTNA, PTPRB, ANXA13, CYP4F11, CEMIP, PARM1, PGM5, SLC7A11, MUC5B, CNKSR2, SH3PXD2A, TSPAN8, BACE2, B3GNT7, RAB17, MUC5AC, CACNG6, TBXAS1, TNS4, EBF1, NR4A1, SRGN, THSD7A, CDK6, PDE3A, PLEKHG5, STK32B, RGS4, SYK, VGF, ASRGL1, HNF4G, XK, KIAA0040, RHBDL3, ELMO1, GRAMD1A, ASAP2, CDH17, PLCB1, SQLE, AMBP, CYP1B1, PDE1C, GFPT2, TRIML2, VTN, PRR15, HOXB2, LARGE1, VSIG1, NEDD9, TSKU, ARHGDIB, TMEM215, GLP2R, CYP4F3, BPIFB2, CAPN8, FAT3, DENND11, TM4SF20, RDH10, DRD1, B4GALNT3, PAX7, BCAS1, PCSK9, PAIP2B, PCDHAC1, AKR1B15, ADAMTSL4, DLC1, WNT4, SPTSSB, PKIB, KRT1, FST, FSTL1, CP, RHOBTB1, ARFGEF3, PID1, SACK1A, FHL2, LDLRAD4, HGD, DHCR24, AADAC, HKDC1, PLAU, CD68, RASSF6, CFH, LONRF3, GFOD2, KCNS3, PLEKHG4, BMPER, CBLB, SDK2, MTUS1, CADPS2, IGSF11, F13A1, RTKN2, ZNF469, ZNF827, PCDH9, GLS2, AQP4, SLC6A14, KIAA1549L, SBSN, FHOD3, HNF4A, KSR2, FAXDC2, STEAP2, FER1L6, PMEPA1, TLR1, HPX, OTULINL, CLDN2, MGAT4A, MYLK, INPP4B, LRP4, HABP2, CACNA1H, ALPK2, RAPGEF5, RIMS2, GALNT5, TC2N, ABCB11, ITLN2, SPDEF, CCN5, TNS1, ALX1, VSTM4, KRT4, SLC4A8, ATP2A3, MAMLD1, EDN2, FIBCD1, INHBB, KIT, COL13A1, B4GALT4, AMIGO2, HSD17B13, MMP7, CRACD, GPRC5C, FYN, PDK3, ADD3, IER5L, STMN3, SPINK1, DACT2, SYBU, DKK1, RBP4, BPIFB1, SLC1A1, EDIL3, TFCP2L1, NNMT, PLEKHH2, FILIP1, KCNAB2, TP53INP2, SLC43A1, FAM43A, BDKRB1, PAEP, ZNF703, FXYD3, PPM1L, UPK1B, GPRC5B, DCLK1, NEO1, EHF, BICC1, MUC13, TMEM171, OLFM1, IGFBP1, TFF1, RGS16, CXCR4, TSPAN7, COL1A1, INAVA, NRXN3, FCGBP, F2RL2, CDH11, GASK1B, GULP1, ALPG, NPR3, SHANK2, LPAR1, APOF, ID4, ITGB6, BAMBI, HLF, RAP1GAP, RBFOX3, ITGB4, PGBD5, CA12, NECTIN3, BMPR1B, CA2, PTPRG, ANKRD1, ALPP, PITX1, SEMA6B, CFAP44, CACNA1D, RUNX3, GDF15, COL7A1, FGFBP1, FAM131B, PTGFRN, PLCXD3, ROS1, GABRA5, FFAR4, ITGA1, STARD4, ELF3, FOXA3, RSPO3, MAL2, GPR160, TMEM98, ITGA4, POF1B, AGR2, DIO2, MAML3, CPS1, TM4SF4, MARCKSL1, MCAM, NCF2, CGN, TSPAN13, NT5E, AKR1C3, SNX21, SNAP25, BPIFA2, CDCA7L, RNASE4, ABAT, FAM177B, PLA2G4A, BMP6, KCNK6, SEMA3A, PASK, CDCP1, ATP2B4, CA8, GPRIN3, TOX3, KRT6A, COL5A2, ST6GAL2, KRT86, COL4A5, PDLIM5, TMTC2, SIM2, MDGA1, VCAN, VASN, SELPLG, EYA2, LAYN, FBLN1, ITGA11, UNC13B, SGCD, STEAP1, CLDN1, BPIFA1, NKAIN1, SIDT1, PRKD1, ARHGEF28, COL17A1, INSL4, PXDN, SFR1, CAV1, ABCG1, PIEZO2, STARD8, SGK1, FAM107B, GFRA1, TIMP3, SCD5, SERPINE2, SLC40A1, CH25H, THRB, RND1, TM4SF1, RPS6KA2, PLAT, DUSP4, C11orf86, CDH26, RASGRP3, PELI2, C9orf152, SLC3A2, BAAT, CCR1, MYRF, CCBE1, DPYD, TNMD, HMGCS1, FMN1, WT1, RASL11A, CPNE4, MIA2, EFEMP1, RAB37, ALDH3A1, DYSF, SIK1, FGL1, CD44, SSTR5, RAB11FIP4, COL4A6, CEACAM5, RNF43, MYO1D, STAC, TTYH2, KLHDC7A, DCDC2, MAP7, FNDC5, TMEM184A, GPR37, PPFIBP2, RASSF9, ZNF704, TF, TSC22D3, CLGN, CRLF1, PDE8B, VSTM2L, AP1M2, SFTPA2, AKAP12, TLE4, FGA, MYBL1, ARHGAP44, ACKR3, PGAP4, SLC7A5, CAVIN3, ST3GAL1, CYRIA, WIPF1, CDA, ATOSA, SAT1, MATN3, ANG, B4GALNT2, FGG, PCED1B, NFASC, VGLL3, IFI16, ZHX2, PLD5, UGT1A1, CEACAM1, HES1, UNC13A, TBC1D8B, IGFBP7, MECOM, ST6GALNAC1, SMIM31, HR, IQGAP2, SVEP1, KHDRBS3, SYT13, EPCAM, CRABP2, EOMES, SYNPR, ALCAM, OLFM2, S100P, SLCO2A1, SLC7A2, ITIH2, ACP3, SLC12A2, C6orf132, EBF4, CELF2, TMEM92, SPOCK1, CXCL8, SSTR2, FGFR4, MYB, CXCL12, XBP1, GALNT16, TRPA1, SLCO2B1, RIPK4, NOSTRIN, SERTAD4, TACR1, MARCHF4, RASGRF2, C5, MCTP2, CNTN1, EDNRA, KIF1A, MUC2, CALCB, SPARC, PDGFRL, PRICKLE2, MSMB, FGB, NR5A2, AKR1B10, AXIN2, DAW1, PLEKHG4B, C1orf21, HID1, EVA1C, CLMN, SCIN, GNG2, RNF144B, ESRP1, SCUBE2, MMP2, NCALD, TNC, LTBP1, SOX4, FZD7, CHRDL1
